Paper: PMC10935855
Source: Rummagene, which extracts columns of genes from supplementary tables. Genes are given as human symbols even where the study used another organism, and not in the table's order.

Column: 12934_2024_2354_MOESM5_ESM.xlsx-DATA_glucose-sample_number
Genes (10): RPS19 RPS13 RPS16 RPS21 RPS23 RPS15 RPS20 RPS24 RPS17 RPS18
